Paper: PMC10699540
Gene lists read by software from the paper's tables and supplementary files (Rummagene). Names were converted to human gene symbols, whatever the organism studied; row order is not kept.

Column: v1.xml-TABLE_2-Result
Genes (5): PRNP PSEN1 HTT MAPT C9orf72
